Paper: PMC11567806
Source: Rummagene, which extracts columns of genes from supplementary tables. Genes are given as human symbols even where the study used another organism, and not in the table's order.

Column: v1.xml-Table_4-Marker
Genes (9): WNT5A ELAPOR1 LEF1 ALDH1A2 TCF7 IGF2 IGF1 DKK3 IGFBP1
